Gene lists read by software from the paper's tables and supplementary files (Rummagene). Names were converted to human gene symbols, whatever the organism studied; row order is not kept.

Genes (12): AHR CRIP1 FGR HIP1 HTATIP2 IL1R2 KDM5B SH3TC1 TFEB THBS1 TRIB1 VNN1
Column: 12935_2024_3326_MOESM1_ESM.xlsx-S2-Table_S2_LASSO_regression_model_genes_and_coefficients

Paper: PMC11022379
